Gene lists read by software from the paper's tables and supplementary files (Rummagene). Names were converted to human gene symbols, whatever the organism studied; row order is not kept.

Genes (13): CELF4, CUL9, ESR1, KCNK3, MTCH2, MYT1L, NFIX, OSBPL2, PLEC, RSRC1, SEC11A, TET2, ZSCAN2
Column: fpsyt-15-1456182.nxml-Table_2-Unnamed_11

Genes (78): ABO, ACOX3, ACTL8, ACVR1B, ADGRL2, AKT3, ARB2A, AREL1, B3GLCT, BIRC6, BMPR1B, BTC, CAPZA1, CCAR2, CDKN1A, CELF4, CLMP, COP1, DCC, EGFR, EHBP1, ELAVL4, ERBB4, ESR1, EXOC2, FAM185A, FBXL7, FEZ2, FLII, FOXL1, FOXP2, GDF7, GMDS, GREM1, GRM5, HDAC7, HOXD11, IRAG1, ITGB6, KIAA1217, KLHDC8B, LRFN5, MAP3K20, MDM4, MED24, MERTK, MTCH2, MUC12, MYH11, MYT1L, NF1, NME7, NRDC, ORC4, PAPPA, PIAS1, PLEC, PPP1CC, RBM38, SEC11A, SGIP1, SLC12A5, SMAD3, SND1, SORCS3, SPC24, SUGCT, TCF4, TET2, TMEM106B, TMEM270, TP53, TRIT1, TRMT61A, XKR5, ZBTB20, ZCCHC7, ZSCAN12
Column: Table1.xlsx-Supplementary_Table_6-Unnamed_15

Genes (90): ABO, ACOX3, ADCY2, ANK3, AP1B1, BCL11B, BIRC6, BLTP1, BMPR1B, BTC, BTN2A1, CACNA1C, CCAR2, CLMP, CNNM4, CTBP2, CUL4A, DOCK2, EGFR, ESR1, EXOC2, FADS2, FAM185A, FBXL7, FEZ2, FKBP2, FOXL1, FURIN, GDF7, GMDS, GREM1, GRIN2A, HAPSTR1, HDAC5, HDAC7, HNRNPA1L3, HOMER2, HOXD11, IRAG1, ITGB6, KCNB1, KCNK3, KIAA0825, KIAA1217, MAD1L1, MAP3K20, MDM4, MERTK, MTCH2, MUC12, MYH11, MYO15A, MYT1L, NF1, NFIX, NME7, OSBPL2, PACS1, PAPPA, PIAS1, PLEC, PRKCA, RBM38, RPL13, RPS6KA2, SDK1, SEC11A, SERTAD2, SHANK2, SIK3, SLC25A17, SMAD3, SND1, SP4, SPC24, SRPK2, SSBP2, STARD9, STK4, SUGCT, TET2, THRA, THSD7A, TMEM270, TP53, TRANK1, TRIT1, XKR5, XPNPEP1, ZBTB20
Column: Table1.xlsx-Supplementary_Table_7-Unnamed_15

Genes (105): ABO, ACOX3, AGBL1, AP1B1, AREL1, ARPP21, ASCC3, BACH1, BAIAP2, BIRC6, BMAL1, BMPR1B, BTC, CAMTA1, CASZ1, CCAR2, CELF4, CHPF, CLMP, CUL9, CUX2, DCC, DENND1B, DGKI, DRD2, EGFR, EHBP1, ESR1, FAM120A, FAM185A, FBXL17, FBXL7, FEZ2, FOXL1, FOXP2, GABBR1, GLIS3, GMDS, GREM1, GRM5, GRM8, HDAC7, HOXD11, IRAG1, ITGB6, KANK2, KIAA0825, KIAA1217, LINGO1, LINGO2, MAP3K20, MDM4, MED24, MERTK, MSRA, MTCH2, MUC12, MYH11, MYO1H, NCOA5, NF1, NME7, NNT, NOL4, NOS1, NR4A2, NYAP2, PAFAH1B1, PAPPA, PAX6, PIAS1, PLCL2, PLEC, PTCH1, RABGAP1L, RBFOX1, RBM38, RSRC1, SEMA6D, SERTAD2, SGCZ, SLC44A5, SMAD3, SNCA, SND1, SOX5, SOX6, STAG1, SUGCT, TAOK3, TCF4, TET2, THADA, TMEM106B, TMEM270, TP53, TRIT1, VRK2, XKR5, ZBTB20, ZC3H7B, ZDHHC5, ZNF404, ZNF646, ZNF804A
Column: Table1.xlsx-Supplementary_Table_8-Unnamed_15

Genes (169): ABCB1, ABO, ACOX3, ADGRB3, ADGRV1, AKAP6, AKT3, ALG12, ALMS1, ANO1, AP1B1, AP3B2, ATP2A2, ATXN7, BBX, BCL11B, BICD2, BMPR1B, BRINP2, BTC, BTN2A1, CACNA1C, CACNA1I, CACNB2, CALN1, CCAR2, CHRNA5, CLMP, CNOT1, CNTN4, CREB3L1, CSMD1, CTBP2, CTNNA2, CUL3, CYP7B1, DGKI, DLX1, DPP4, DRD2, EFNA5, EGFR, EHBP1, EPN2, ERBB4, ESR1, EXOC2, EXOC4, FAM185A, FBXL7, FEZ2, FHIT, FOXL1, FOXP2, FURIN, FUT9, GABBR2, GALNT10, GALNT2, GATAD2A, GDF7, GMDS, GMEB1, GPM6A, GREM1, GRIN2A, GRM3, HCN1, HDAC7, HOXD11, HSPA9, IGSF9B, IMMP2L, IRAG1, KANSL1, KCNB1, KIAA0825, KIAA1217, KLF12, KLF6, LETM2, LPCAT4, MAD1L1, MAP1A, MAP3K20, MAP7D1, MDM4, MERTK, MMP16, MPHOSPH9, MSRA, MUC12, MYH11, MYO15A, NEK1, NF1, NME7, NNT, NPTXR, NRGN, NT5C2, OPCML, PAPPA, PCGF3, PDE4B, PIAS1, PLA2R1, PLCH2, PLCL2, PLEC, PPDPF, PPP1R13B, PPP1R16B, PPP1R26, PRKCA, PRKD1, PTPRF, PTPRT, QPCT, RBM26, RBM38, RERE, RGS6, RIMS1, SDK1, SEPTIN3, SERTAD2, SF3B1, SGCD, SLC39A8, SLCO6A1, SMAD3, SNAP91, SND1, SNORC, SORCS3, SOS1, SP1, SPC24, ST7L, STAG1, SUGCT, SYNGAP1, TAOK2, TBC1D15, TCF4, TET2, TMEM270, TMX1, TP53, TRANK1, TRIT1, TRPM6, TSNARE1, TTC27, TXNRD1, UFM1, VPS45, WDR75, XKR5, ZBTB20, ZDHHC2, ZEB2, ZNF283, ZNF536, ZNF804A, ZNF823, ZSCAN2, ZSWIM6
Column: Table1.xlsx-Supplementary_Table_9-Unnamed_15

Genes (11): ADGRL2, CUL9, ERBB4, FOXP2, KCNK3, MED24, MYT1L, NFIX, PPP1CC, SIK3, ST7L
Column: Table1.xlsx-Supplementary_Table_10-Unnamed_12

Genes (406): ABHD11, ABO, ABT1, ACOX3, ACTL8, ACVR1B, ACVR2A, ACVRL1, ADAMTS13, ADAMTSL3, ADGRL2, AGBL2, AGBL4, AKT3, ALAS1, ALKBH5, ALPK3, AMPD3, AMT, ANGPT2, ANKK1, ARB2A, AREL1, ARIH2, ARMC10, ASTN2, ATP1B1, ATP1B2, ATPAF2, B3GLCT, BACH1, BAG5, BIN3, BIRC6, BLZF1, BMP8B, BMPR1B, BSN, BTC, BTN1A1, BTN2A1, BTN2A2, BTN3A1, BTN3A2, BTN3A3, C1QTNF4, C3orf62, C8orf58, CACFD1, CALML4, CAP2, CAPZA1, CCAR2, CCDC181, CCDC63, CCDC68, CCDC71, CD40, CD68, CDKN1A, CDKN2A, CDKN2B, CELF1, CELF4, CEP72, CHCHD5, CIMIP7, CKB, CLDN3, CLDN4, CLIP2, CLMP, CLN6, COA8, COL5A2, COP1, CRB1, CSF3, CTTNBP2, DAG1, DALRD3, DCBLD1, DCC, DENND1B, DLEU7, DLST, DNAJC2, DRC3, DRD2, DRG2, DYNLT5, EGFR, EGR3, EHBP1, EIF4A1, ELAVL4, ELN, ERBB4, ESR1, EVI2A, EVI2B, EVX2, EXOC2, EYA1, F5, FAM180B, FAM185A, FBLN7, FBXL13, FBXL7, FCF1, FEZ2, FGD5, FLII, FNBP4, FOXP1, FOXP2, FXR2, GBGT1, GDF7, GID4, GLT8D1, GLYCTK, GMDS, GNL3, GOLGA6L4, GPX1, GPX5, GREM1, GRINA, GRM5, GSDMA, H1-1, H1-2, H1-4, H1-5, H1-6, H2AC11, H2AC12, H2AC13, H2AC14, H2AC15, H2AC16, H2AC17, H2AC4, H2AC6, H2AC7, H2BC11, H2BC12, H2BC13, H2BC14, H2BC15, H2BC17, H2BC3, H2BC5, H3C1, H3C10, H3C11, H3C12, H3C2, H3C3, H3C4, H3C8, H4C1, H4C11, H4C12, H4C13, H4C2, H4C3, H4C4, H4C5, H4C9, HDAC7, HFE, HMGA2, HMGN4, HOXC10, HOXC11, HOXC12, HOXD11, HOXD12, HOXD13, HSPH1, IFT80, IHO1, IL36RN, IL38, IMPDH2, IP6K2, IRAG1, ISL1, ITGB6, ITIH1, ITIH3, ITIH4, KANK2, KBTBD4, KIAA0825, KIAA1217, KLB, KLC1, KLF7, KLHDC8B, KPNA4, LACTB2, LAMB2, LDAH, LIAS, LIMK1, LLGL1, LRFN5, LRRC17, LRRC4, LRRN2, LYVE1, MAP3K20, MAP3K7CL, MARK3, MBD5, MCPH1, MDM4, MED22, MED24, MERTK, METTL27, MIEF2, MOV10, MPDU1, MTCH2, MUC12, MUC17, MUC3A, MUSTN1, MYBPC3, MYH11, MYO15A, MYT1L, NAPEPLD, NCAM1, NCKIPSD, NCOA2, NCOA5, NDUFAF3, NDUFS3, NEGR1, NEK4, NF1, NICN1, NKAPL, NMB, NME7, NOX4, NRDC, NT5DC2, NUP160, OBP2B, OMG, OR12D2, OR12D3, OR2B2, OR2B6, ORC4, OTX1, P4HTM, PAPPA, PARP10, PBRM1, PDLIM2, PGBD1, PHF7, PHLDB2, PIAS1, PIK3C2B, PLA2R1, PLCXD2, PLEC, PMPCB, POLR1B, POM121L2, POU5F2, PPM1M, PRKAR2A, PROX2, PRSS16, PSMC2, PSMC3, PSMD3, PTPMT1, QRICH1, RAB11FIP4, RAB27B, RAPGEF3, RAPSN, RBMS1, RELN, REXO4, RFT1, RHOA, RHOC, RNASEH2B, RNF141, ROS1, RPL7A, RPL9, RPS6KL1, SAT2, SCAND3, SCG5, SCGN, SEC11A, SEMA3G, SFMBT1, SGIP1, SHBG, SLC12A5, SLC17A1, SLC17A2, SLC17A3, SLC17A4, SLC19A2, SLC25A20, SLC26A5, SLC2A6, SLC39A13, SLC44A3, SLC48A1, SLC9A3, SMAD3, SMC4, SND1, SORCS3, SOX5, SPATC1, SPC24, SPCS1, SPI1, SRBD1, ST7L, STAB1, STIMATE, STIMATE-MUSTN1, STKLD1, SUGCT, SURF1, SURF2, SURF4, SURF6, TCF21, TCF4, TCTA, TET2, THBS2, THRA, TLR9, TMEM106B, TMEM270, TMEM87B, TNFSF12, TNFSF12-TNFSF13, TP53, TPPP, TRAM1, TRIM27, TRIM32, TRIM38, TRIM56, TRIM59, TRIT1, TRMT44, TRMT61A, TTC12, TTC27, TTL, TWF2, TYR, UGDH, UNC5C, UQCC5, USP19, USP4, WDR6, WDR73, WDR75, WDR82, XKR9, XRCC3, YIPF4, YLPM1, ZBTB20, ZCCHC7, ZKSCAN3, ZKSCAN4, ZKSCAN8, ZNF165, ZNF184, ZNF311, ZNF322, ZNF391, ZNF592, ZSCAN12, ZSCAN16, ZSCAN2, ZSCAN23, ZSCAN26, ZSCAN31, ZSCAN9
Column: Table1.xlsx-Supplementary_Table_11-Unnamed_1

Genes (484): AAGAB, ABHD11, ABO, ABT1, ACOX3, ACTN3, ADAD1, ADAMTS13, ADAMTSL3, ADCY2, ADD3, ADRM1, AGBL2, ALAS1, ALPK3, AMPD3, ANGPT2, ANK3, AP1B1, APOA1, APOA4, APOC3, ARB2A, ARMC10, ASB16, ASTN2, ATP1B1, ATP1B2, ATPAF2, ATXN7L3, B4GAT1, BACH1, BAP1, BBS1, BCL11B, BIN3, BIRC6, BLTP1, BLZF1, BMP8B, BMPR1B, BNC1, BRMS1, BTBD1, BTC, BTN1A1, BTN2A1, BTN2A2, BTN3A1, BTN3A2, BTN3A3, C15orf40, C1QTNF4, C3orf80, C8orf58, CACFD1, CACNA1C, CALML4, CAP2, CAPN3, CATSPER1, CCAR2, CCDC181, CCDC63, CCDC87, CCS, CD248, CD68, CDKN2A, CDKN2B, CELF1, CEP72, CHCHD5, CLDN3, CLDN4, CLMP, CLN6, CNIH2, CNNM4, COL5A2, CRIM1, CTBP2, CTSF, CUL4A, CUL9, DAND5, DCBLD1, DLEU7, DNAH1, DNAJB7, DNAJC2, DNAJC4, DNPH1, DOCK2, DPP3, DRC3, DRG2, EGFR, EGR3, EHBP1, EIF4A1, ELN, ENDOU, ESR1, EVI2A, EVI2B, EWSR1, EXOC2, EYA1, F5, FADS1, FADS2, FAM180B, FAM185A, FBLN7, FBXL13, FBXL7, FEN1, FER1L5, FERMT3, FES, FEZ2, FGD5, FKBP2, FNBP4, FOXP1, FURIN, FXR2, G6PC3, GABBR1, GAL3ST3, GANC, GAS2L1, GDF7, GID4, GLT8D1, GLYCTK, GMDS, GNL3, GOLGA6L4, GPX5, GPX6, GREM1, GRIN2A, GRINA, GSDME, H1-1, H1-2, H1-4, H1-5, H1-6, H2AC11, H2AC12, H2AC13, H2AC14, H2AC15, H2AC16, H2AC17, H2AC4, H2AC6, H2AC7, H2BC11, H2BC12, H2BC13, H2BC14, H2BC15, H2BC17, H2BC3, H2BC5, H2BC9, H3C1, H3C10, H3C11, H3C12, H3C2, H3C3, H3C4, H3C8, H4C1, H4C11, H4C12, H4C13, H4C2, H4C3, H4C4, H4C5, H4C8, H4C9, HAUS2, HDAC5, HDAC7, HDGFL3, HFE, HMGA2, HMGN4, HOMER1, HOMER2, HOXC10, HOXC11, HOXC12, HOXD11, HOXD12, HOXD13, HROB, IFT80, IL2, IL21, IL36RN, IL38, INSYN2B, IQCH, IRAG1, ISL1, ITGB6, ITIH1, ITIH3, ITIH4, KANK2, KBTBD4, KCNB1, KCNK3, KCNS1, KIAA0825, KIAA1217, KLB, KLC2, KPNA4, LACTB2, LAMA5, LDAH, LIAS, LMAN2L, LRRC17, LRRC4, LRRC57, LRRN2, LYVE1, MAD1L1, MAP3K20, MAP3K7CL, MAS1L, MATN4, MCHR1, MCPH1, MDM4, MED22, MED24, MERTK, METTL27, MPDU1, MRPL11, MRPS33, MSRA, MTCH2, MUC12, MUC17, MUC3A, MUSTN1, MYBPC3, MYH11, MYO15A, MYRF, MYT1L, NAPEPLD, NCAM1, NCOA2, NDUFS3, NEK4, NF1, NFIX, NISCH, NKAPL, NMB, NME7, NPAS4, NT5DC2, NUDT22, NUP160, OBP2B, OMG, OR10C1, OR11A1, OR12D3, OR14J1, OR2B2, OR2B3, OR2B6, OR2H1, OR2H2, OR2J2, OR2J3, OR2W1, OR5V1, OSBPL2, OSBPL3, PACS1, PAFAH1B2, PAPPA, PARP10, PBRM1, PCID2, PCSK7, PDLIM2, PELI3, PGBD1, PHF7, PHLDB2, PI3, PIAS1, PIK3C2B, PLA2R1, PLCXD2, PLEC, PMPCB, POLR1B, POLR2A, POM121L2, POU5F2, PPM1M, PPP1CC, PPP1R14B, PRKCA, PROZ, PRSS16, PSMC2, PSMC3, PTK7, PTPMT1, RAB11FIP4, RAB1B, RAMAC, RAPGEF3, RAPSN, RASL10A, RBM14, RBM14-RBM4, RBM4, RBM4B, RBMS1, RBPJL, RBX1, RELN, REXO4, RFT1, RIN1, RNASEH2B, RNF141, ROS1, RPAP3, RPL13, RPL7A, RPL9, RPS6KA2, SAT2, SCAND3, SCG5, SCGN, SDK1, SEC11A, SEMA3G, SEMG1, SEMG2, SENP3, SERTAD2, SF3B2, SFMBT1, SHANK2, SHBG, SIDT2, SIK3, SLC17A1, SLC17A2, SLC17A3, SLC17A4, SLC19A2, SLC25A17, SLC26A5, SLC29A2, SLC2A6, SLC39A13, SLC44A3, SLC48A1, SLC4A1, SLC9A3, SLPI, SMAD3, SMC4, SNAP23, SND1, SOX15, SOX5, SP4, SPATC1, SPC24, SPCS1, SPI1, SPTBN2, SRBD1, SRF, SRPK2, SSBP2, ST13, STAB1, STARD9, STIMATE, STIMATE-MUSTN1, STIP1, STK4, STKLD1, SUGCT, SURF1, SURF2, SURF4, SURF6, SYNE1, TAGLN, TCF21, TET2, THBS2, THRA, TLR9, TM6SF1, TMEM151A, TMEM178B, TMEM258, TMEM270, TMEM87A, TMEM87B, TMUB2, TNFSF12, TNFSF12-TNFSF13, TNFSF13, TNNC1, TP53, TPPP, TRAM1, TRANK1, TRIM27, TRIM38, TRIM56, TRIM59, TRIT1, TRMT44, TRPT1, TTBK1, TTC27, TTL, TWF2, UBD, UBTF, UGDH, UNC5C, UQCC5, VEGFB, VPS39, WDR73, WDR75, WDR82, WFDC12, WFDC5, XKR9, XPNPEP1, XPNPEP3, YIF1A, YIPF4, ZBTB20, ZDHHC24, ZKSCAN3, ZKSCAN4, ZKSCAN8, ZNF106, ZNF165, ZNF184, ZNF311, ZNF322, ZNF391, ZNF592, ZSCAN12, ZSCAN16, ZSCAN2, ZSCAN23, ZSCAN26, ZSCAN31, ZSCAN9
Column: Table1.xlsx-Supplementary_Table_12-Unnamed_1

Genes (479): ABHD11, ABO, ACO2, ACOX3, ACP2, ACVR2A, ADAMTS13, AGBL1, AGBL2, ALAS1, ALKBH5, AMPD3, ANGPT2, ANKK1, AP1B1, ARB2A, AREL1, ARF5, ARHGAP27, ARMC10, ARPP21, ASCC3, ASIC4, ASTN2, ASXL3, ATP1B1, ATPAF2, BACH1, BAIAP2, BBX, BCL7C, BIN3, BIRC6, BLZF1, BMAL1, BMP8B, BMPR1B, BTBD18, BTC, C1QTNF4, C8orf58, CACFD1, CACYBP, CALML4, CAMTA1, CAP2, CASZ1, CCAR2, CCDC134, CCDC181, CCT8, CD40, CD68, CDKN2A, CDKN2B, CELF1, CELF4, CEP72, CHADL, CHCHD5, CHPF, CKAP2L, CLDN3, CLDN4, CLMP, CLN6, CLP1, CLUH, COL5A2, CRB1, CRHR1, CRIM1, CSDC2, CSF3, CTF1, CTNND1, CUL9, CUX2, CYS1, DCBLD1, DCC, DDB2, DENND1B, DESI1, DGKI, DLEU7, DLST, DNAJB7, DNAJC2, DNPH1, DRC3, DRD2, DRG2, EGFR, EGR3, EHBP1, ELAVL2, ELN, ELP4, EMX2, EP300, ESR1, EVI2A, EVI2B, EWSR1, EYA1, F5, FAM120A, FAM120AOS, FAM180B, FAM185A, FANCL, FBLN7, FBXL13, FBXL17, FBXL19, FBXL7, FCF1, FEZ2, FGD5, FLII, FNBP4, FOXP1, FOXP2, FSCN3, FXR2, GABBR1, GAS2L1, GCC1, GDF7, GID4, GLIS3, GLT8D1, GLYCTK, GMDS, GNL3, GPR52, GREM1, GRIK3, GRINA, GRM5, GRM8, GSDMA, H1-5, H1-6, H2AC11, H2AC12, H2AC13, H2AC14, H2AC15, H2AC16, H2AC17, H2AC6, H2BC11, H2BC12, H2BC13, H2BC14, H2BC15, H2BC17, H3C10, H3C11, H3C12, H4C11, H4C12, H4C13, H4C3, H4C9, HDAC7, HFE, HMGA2, HOXC10, HOXC11, HOXC12, HOXD1, HOXD10, HOXD11, HOXD12, HOXD13, HOXD3, HOXD4, HOXD8, HOXD9, HSD3B7, IFT80, IL1A, IL36RN, IL38, INHA, IRAG1, ISL1, ITGB6, ITIH1, ITIH3, ITIH4, KANK2, KANSL1, KBTBD4, KCTD10, KIAA0825, KIAA1217, KLB, KLF11, KPNA4, L3MBTL2, LACTB2, LDAH, LHX8, LIAS, LINGO2, LLGL1, LMTK1, LOC100996598, LRRC17, LRRC37A, LRRC4, LRRN2, LTN1, LYVE1, MADD, MAP3K20, MAP3K7CL, MAPT, MAS1L, MBD5, MCPH1, MDM4, MED19, MED22, MED24, MEI1, MERTK, METTL27, MFSD1, MFSD6, MIEF2, MLF1, MMAB, MMRN1, MRPS14, MSL2, MSRA, MTCH2, MTX2, MUC12, MUC17, MUC3A, MUSTN1, MVK, MYBPC3, MYH11, MYO15A, MYO1H, NAPEPLD, NCAM1, NCOA2, NCOA5, NDUFS3, NEK4, NEMP2, NF1, NKAPL, NME7, NNT, NOL4, NOS1, NOX4, NR1H3, NSF, NT5DC2, NUP160, NYAP2, OBP2B, OBSL1, OMG, OR11A1, OR12D3, OR14J1, OR2B2, OR2B3, OR2H1, OR2H2, OR2J2, OR2J3, OR2W1, OR4A47, OR4B1, OR4C3, OR4S1, OR4X1, OR4X2, OR5V1, ORAI3, ORC4, OTX2, PAFAH1B1, PAPPA, PARP10, PAX4, PAX6, PBRM1, PCCB, PDLIM2, PEBP1, PGBD1, PHF2, PHF5A, PHF7, PHLDB2, PIAS1, PIK3C2B, PLA2R1, PLCXD2, PLEC, PLEKHM1, PMM1, PMPCB, POLR2A, POLR3H, POM121L2, POU5F2, PPM1M, PPP2R3A, PROX2, PRSS16, PRSS53, PSMC2, PSMC3, PSMD3, PTCH1, PTK7, PTPMT1, PTPRJ, RAB11FIP4, RABGAP1L, RAI1, RANGAP1, RAPGEF3, RAPSN, RASL10A, RBFOX1, RBMS1, RBX1, RELN, REXO4, RFT1, RGPD8, RNASEH2B, RNF141, ROS1, RPL7A, RPL9, RPS6KL1, RSRC1, RWDD2B, SCAND3, SCG5, SELENOH, SEMA3G, SEMA6D, SERPING1, SERTAD2, SETD1A, SFMBT1, SGCZ, SHBG, SHOX2, SIM1, SLC12A5, SLC19A2, SLC26A5, SLC2A6, SLC39A13, SLC44A3, SLC44A5, SLC48A1, SLC7A11, SLC9A3, SMAD3, SMC4, SNCA, SND1, SNU13, SOX5, SOX6, SPATC1, SPC24, SPCS1, SPI1, SPPL2C, SRBD1, SREBF1, SRF, ST13, STAB1, STAG1, STH, STIMATE, STIMATE-MUSTN1, STKLD1, STX1B, STX4, SUDS3, SUGCT, SURF1, SURF2, SURF4, SURF6, TAOK3, TCF21, TCF4, TEF, TET2, THADA, THBS2, THRA, TLR4, TLR9, TMEM106B, TMEM198, TMEM270, TMEM87B, TMX2, TNNC1, TOB2, TOM1L2, TP53, TPPP, TRAM1, TRIM27, TRIM56, TRIM59, TRIT1, TRMT44, TTC12, TTC27, TWF2, TYR, UBD, UBE3B, UGDH, UNC5C, UQCC5, USP16, VKORC1, VRK2, VWC2L, WDR75, WDR82, WNT3, XKR9, XPNPEP3, XRCC6, YIPF4, YLPM1, YPEL4, ZBTB20, ZC3H6, ZC3H7B, ZC3H8, ZDHHC5, ZFP36L2, ZKSCAN3, ZKSCAN4, ZKSCAN8, ZNF165, ZNF184, ZNF283, ZNF311, ZNF404, ZNF45, ZNF646, ZNF668, ZNF804A, ZSCAN12, ZSCAN16, ZSCAN23, ZSCAN26, ZSCAN31, ZSCAN9
Column: Table1.xlsx-Supplementary_Table_13-Unnamed_1

Genes (890): ABCB1, ABCB9, ABHD11, ABO, ABT1, ACO2, ACOX3, ACTR1A, ACTR1B, ACTR5, ADAM22, ADAMTS13, ADAMTSL3, ADGRB3, ADGRV1, AGBL2, AKAP6, AKT3, ALAS1, ALDOA, ALG12, ALMS1, ALPK3, AMBRA1, AMHR2, AMPD3, ANAPC7, ANGPT2, ANKK1, ANKRD11, ANKRD13A, ANKRD23, ANKRD39, ANKRD44, ANKRD63, ANKS1B, ANO1, ANP32E, AP1B1, AP3B2, APH1A, ARB2A, ARFGAP2, ARHGAP1, ARHGAP27, ARHGAP44, ARHGEF33, ARL17B, ARL3, ARL5B, ARL6IP4, ARMC10, ARPC3, AS3MT, ASB3, ASPHD1, ASPN, ASTN2, ATG13, ATP1B1, ATP1B2, ATP2A2, ATP5MJ, ATPAF2, ATXN7, B3GALT4, B3GAT1, B9D1, BACH1, BAG4, BAG5, BAK1, BANK1, BAP1, BBX, BCL11B, BCL2L12, BICD2, BIN3, BIRC6, BLZF1, BMP8B, BMPR1B, BOLL, BORCS7, BRD1, BRINP2, BTBD18, BTC, BTN1A1, BTN2A1, BTN2A2, BTN3A1, BTN3A2, BTN3A3, C12orf76, C1QTNF4, C1orf54, C2orf69, C3orf80, C8orf58, CA14, CACFD1, CACNA1C, CACNA1D, CACNA1I, CACNB2, CALML4, CALN1, CAP2, CAPZA1, CARMIL1, CATSPER2, CBX6, CCAR2, CCDC134, CCDC181, CCDC92, CCT8, CD68, CDK10, CDK2AP1, CDKN2A, CDKN2B, CEBPZ, CELF1, CENPM, CENPP, CEP72, CHAC2, CHADL, CHCHD5, CHMP1A, CHRM4, CHRNA2, CHRNA3, CHRNA5, CHRNB4, CIART, CILP2, CKAP5, CKB, CKMT1A, CKMT1B, CLCN3, CLDN3, CLDN4, CLMP, CLN6, CLP1, CLU, CNNM2, CNNM3, CNNM4, CNOT1, CNOT7, CNTN4, COA8, COL5A2, COL8A2, COQ10B, COX5B, COXFA4L2, CPEB1, CPNE7, CREB3L1, CRELD2, CRHR1, CRIM1, CSDC2, CSMD1, CSTPP1, CTBP2, CTDP1, CTNND1, CUL3, CUL9, CUTA, CXXC5, CYP17A1, CYP2D6, CYP7B1, DAXX, DBF4, DBNDD1, DCBLD1, DCP1A, DDB2, DDHD2, DEF8, DESI1, DGKI, DGKZ, DLEU7, DLX1, DLX2, DNAH1, DNAH10, DNAJB7, DNAJC19, DNAJC2, DNPH1, DOC2A, DPEP1, DPP4, DPYD, DRC3, DRC4, DRD2, DRG2, ECM1, ECM2, EFHD1, EFNA5, EGFR, EGR3, EHBP1, EIF4A1, EIF5, ELAC2, ELAPOR2, ELL3, ELN, ELOVL7, EP300, EPN2, EPPK1, ERBB4, ERCC8, ERLEC1, ESAM, ESPL1, ESR1, ETF1, EVI2A, EVI2B, EWSR1, EXOC2, EXOC4, EYA1, F2, F5, FAHD2B, FAM178B, FAM180B, FAM185A, FAM216A, FANCA, FANCL, FBLN7, FBXL13, FBXL7, FER1L5, FES, FEZ2, FGD5, FGFR1, FHIT, FIMP1, FNBP4, FOXP1, FOXP2, FRMD5, FURIN, FUT9, FXR1, FXR2, GABBR1, GABBR2, GALNT10, GALNT2, GAS2L1, GATAD2A, GDF7, GDPD3, GID4, GIGYF2, GIT2, GLB1L2, GLT8D1, GLTP, GLYCTK, GMDS, GMEB1, GMIP, GNL3, GOLGA6L4, GPM6A, GPN3, GPR75, GPR75-ASB3, GRAMD1B, GRAP, GREM1, GRIN2A, GRINA, GRM3, GSDME, H1-1, H1-2, H1-3, H1-4, H1-5, H1-6, H2AC1, H2AC11, H2AC12, H2AC13, H2AC14, H2AC15, H2AC16, H2AC17, H2AC4, H2AC6, H2AC7, H2BC1, H2BC11, H2BC12, H2BC13, H2BC14, H2BC15, H2BC17, H2BC3, H2BC5, H2BC9, H3C1, H3C10, H3C11, H3C12, H3C2, H3C3, H3C4, H3C8, H4C1, H4C11, H4C13, H4C2, H4C3, H4C4, H4C5, H4C6, H4C8, H4C9, HAPLN4, HARBI1, HCN1, HDAC7, HFE, HIRIP3, HMGA2, HMGN4, HOXC10, HOXC11, HOXC12, HOXD11, HOXD12, HOXD13, HSBP1L1, HSPA9, HSPD1, HSPE1, HSPE1-MOB4, HVCN1, HYKK, HYPK, IARS1, IFT80, IFT81, IGSF9B, IL36RN, IL38, IMMP2L, INA, INO80E, IP6K3, IPPK, IRAG1, IREB2, IRF3, ISL1, ITGB6, ITIH1, ITIH3, ITIH4, ITPR3, JAM3, KANK2, KANSL1, KBTBD4, KCNB1, KCNG2, KCNJ13, KCTD13, KDM4A, KIAA0825, KIAA1217, KIFC1, KLB, KLC1, KLF12, KLF6, KMT2E, KMT5A, KPNA4, L3MBTL2, LACTB2, LCMT2, LDAH, LEMD2, LETM2, LIAS, LMAN2L, LOC100996598, LPAR2, LPCAT4, LRP1, LRP4, LRRC17, LRRC37A, LRRC4, LRRN2, LSM1, LTN1, LYVE1, MAD1L1, MADD, MAP1A, MAP3K20, MAP3K7CL, MAP7D1, MAPDA, MAPK3, MAPK7, MAPT, MARK3, MARS2, MAS1L, MAU2, MC1R, MCHR1, MCPH1, MDK, MDM4, MED19, MED22, MERTK, METAP1D, METTL27, MFAP1, MFAP4, MFSD6, MLN, MMP16, MOB4, MOV10, MPHOSPH9, MRM2, MRPS21, MRPS30, MRTFA, MSANTD2, MSL2, MSRA, MTCH2, MTRFR, MUC12, MUC17, MUC3A, MUSTN1, MYBPC3, MYH11, MYO15A, MYO1A, MYT1L, NAB2, NAGA, NAPEPLD, NAT8, NCAM1, NCAN, NCAPD3, NCK1, NCOA2, NDFIP2, NDRG4, NDUFA13, NDUFA6, NDUFAF2, NDUFAF7, NDUFS3, NEK1, NEK4, NEMP1, NEMP2, NF1, NGEF, NISCH, NKAPL, NMB, NME7, NNT, NOL8, NOSIP, NPTXR, NRBP2, NRGN, NSD3, NSF, NSUN6, NT5C2, NT5DC2, NUDT1, NUP160, NUTM1, NXPH4, OBP2B, OGFOD2, OGN, OMD, OMG, OPCML, OPRD1, OR10C1, OR11A1, OR12D2, OR12D3, OR14J1, OR2B2, OR2B3, OR2H1, OR2H2, OR2J2, OR2J3, OR2W1, OR5V1, OSBPL3, OTX1, PACSIN3, PAK6, PAPPA, PARP10, PBRM1, PBX4, PCBP2, PCCB, PCDHA1, PCDHA10, PCDHA11, PCDHA12, PCDHA13, PCDHA2, PCDHA3, PCDHA4, PCDHA5, PCDHA6, PCDHA7, PCDHA8, PCDHA9, PCDHAC1, PCDHAC2, PCGF3, PCGF6, PDE4B, PDIA3, PDLIM2, PFDN5, PFDN6, PGBD1, PHETA2, PHF1, PHF7, PHLDB2, PIAS1, PIK3C2B, PITPNM2, PLA2R1, PLCB2, PLCL1, PLCL2, PLCXD2, PLEC, PLEKHM1, PLEKHO1, PLPP5, PMM1, PMPCB, POLR1B, POM121L2, POU5F2, PPDPF, PPIP5K1, PPM1M, PPP1CC, PPP1R13B, PPP1R16B, PPP1R26, PPP2R3A, PPP4C, PPTC7, PRDM7, PRKCA, PRKCD, PRKD1, PRKD3, PRKG1, PRMT1, PRPF3, PRR12, PRR13, PRRG2, PRSS16, PSMA4, PSMC2, PSMC3, PSMD6, PSME4, PTGIS, PTK2B, PTK7, PTPMT1, PTPRF, PTPRT, PUF60, QPCT, R3HDM2, RAB11FIP4, RAB42, RAD9B, RAI1, RANGAP1, RAPGEF3, RAPSN, RASL10A, RBM26, RBMS1, RBX1, RD3L, RELN, RERE, REV3L, REXO4, RFT1, RFTN2, RGL2, RGS6, RHOC, RILPL2, RNASEH2B, RNF141, ROS1, RPEL1, RPL13, RPL7A, RPL9, RPRD2, RPS18, RRAS, RUNDC3B, RWDD2B, SATB2, SBNO1, SCAF1, SCAND3, SCG5, SCGN, SCRIB, SDCCAG8, SDK1, SEC11A, SELENOH, SEMA3G, SEMA4C, SENP3, SEPTIN3, SERF2, SERINC4, SERTAD2, SETD6, SF3B1, SFMBT1, SFXN2, SGCD, SHANK3, SHISA8, SHMT2, SLC16A10, SLC17A1, SLC17A2, SLC17A3, SLC17A4, SLC19A2, SLC25A17, SLC25A40, SLC26A5, SLC2A6, SLC32A1, SLC35G2, SLC39A13, SLC39A8, SLC44A3, SLC45A1, SLC48A1, SLC4A10, SLC60A2, SLC66A2, SLC68A1, SLC9A3, SLCO4C1, SLCO6A1, SMAD3, SMC4, SMDT1, SMIM15, SNAP91, SND1, SNORC, SNX19, SNX8, SORCS3, SOS1, SOX15, SOX5, SP1, SP7, SPATA2L, SPATA33, SPATC1, SPATS2L, SPC24, SPCS1, SPG7, SPI1, SPIRE2, SPPL2C, SRBD1, SREBF1, SREBF2, SRF, SRPK2, ST13, ST3GAL3, ST7L, STAB1, STAC3, STAG1, STAT6, STH, STIMATE, STIMATE-MUSTN1, STKLD1, STRC, SUFU, SUGCT, SUGP1, SULT6B1, SURF1, SURF2, SURF4, SURF6, SYNGAP1, TAF12, TAOK2, TAPBP, TARS2, TBC1D15, TBC1D5, TBX6, TCF20, TCF21, TCF25, TCF4, TCHP, TCTN1, TDRD9, TEF, TET2, TGM7, THBS2, THOC7, TKT, TLCD3B, TLR9, TM6SF2, TMEM131, TMEM219, TMEM270, TMEM87B, TMX1, TMX2, TNFRSF13C, TNNC1, TOB2, TOM1L2, TP53, TP53BP1, TPPP, TRAM1, TRANK1, TRAPPC3, TRIM27, TRIM38, TRIM56, TRIM59, TRIM8, TRIT1, TRMT44, TRMT61A, TRNAU1AP, TRPM6, TRPV4, TSNARE1, TSSK6, TTBK1, TTC12, TTC27, TTL, TUBB3, TUBGCP4, TWF2, TXNRD1, TYW5, UBD, UGDH, UNC5C, UQCC2, UQCC5, USP16, VPS26B, VPS29, VPS37A, VPS45, VPS52, VPS9D1, VRK2, VSIG2, WBP1L, WBP2NL, WDR46, WDR73, WDR75, WDR76, WDR82, WNT2B, WNT3, XKR9, XPNPEP3, XRCC3, XRCC6, YIPF4, YJEFN3, YPEL3, YPEL4, ZAP70, ZBED4, ZBTB20, ZBTB22, ZBTB9, ZC3H7B, ZC3H8, ZDHHC2, ZDHHC5, ZEB2, ZFYVE21, ZKSCAN3, ZKSCAN4, ZKSCAN8, ZNF165, ZNF184, ZNF276, ZNF281, ZNF283, ZNF311, ZNF322, ZNF391, ZNF404, ZNF408, ZNF45, ZNF536, ZNF592, ZNF664, ZNF804A, ZSCAN12, ZSCAN16, ZSCAN2, ZSCAN23, ZSCAN26, ZSCAN29, ZSCAN31, ZSCAN9, ZSWIM6
Column: Table1.xlsx-Supplementary_Table_14-Unnamed_1

Genes (49): ADAMTSL3, ADRM1, AGBL2, ALPK3, C1QTNF4, CELF1, CELF4, CUL9, DAND5, DNPH1, ESR1, FAM180B, FNBP4, GOLGA6L4, GRINA, KBTBD4, KCNK3, LAMA5, MFSD1, MLF1, MTCH2, MYBPC3, MYT1L, NDUFS3, NFIX, NMB, NUP160, OSBPL2, PARP10, PLEC, PSMC3, PTK7, PTPMT1, RAPSN, REV3L, RSRC1, SEC11A, SHOX2, SLC16A10, SLC39A13, SLC60A2, SPATC1, SPI1, SRF, TET2, TTBK1, WDR73, ZNF592, ZSCAN2
Column: Table1.xlsx-Supplementary_Table_15-Unnamed_1

Genes (108): ABT1, ACVR2A, AGBL2, AKT3, ALAS1, ALKBH5, ALPK3, ANKK1, ARB2A, ARIH2, BSN, BTN3A2, C1QTNF4, C3orf62, CCDC71, CELF1, CELF4, CLIP2, CRB1, DCBLD1, DRD2, DRG2, EHBP1, ESR1, EYA1, FAM180B, FLII, FNBP4, FOXP1, GLT8D1, GNL3, GPX1, GSDMA, H1-5, H2AC11, H2BC15, H2BC5, H3C10, H3C12, H4C11, HMGN4, IHO1, ITGB6, ITIH1, ITIH3, ITIH4, KBTBD4, KLHDC8B, LACTB2, LAMB2, LLGL1, LRRN2, MARK3, MDM4, MED24, MOV10, MTCH2, MUSTN1, MYO15A, NDUFS3, NEGR1, NEK4, NICN1, NKAPL, NMB, NT5DC2, NUP160, P4HTM, PAPPA, PBRM1, PDLIM2, PGBD1, PLA2R1, PPM1M, PRSS16, PSMC3, PTPMT1, QRICH1, RAPSN, RBMS1, RHOA, SCAND3, SFMBT1, SLC39A13, SORCS3, SOX5, SPCS1, STAB1, TCTA, THRA, TLR9, TMEM106B, UQCC5, USP19, USP4, WDR73, WDR82, ZBTB20, ZKSCAN3, ZKSCAN4, ZKSCAN8, ZNF165, ZSCAN12, ZSCAN16, ZSCAN2, ZSCAN26, ZSCAN31, ZSCAN9
Column: Table1.xlsx-Supplementary_Table_16-Supplementary_Table_16_Significant_shared_gene-tissue_pairs_between_depression_and_HEM_identified_by_TWAS

Genes (107): ABT1, ACTN3, ADAMTSL3, ADD3, ALAS1, ALPK3, ANK3, ARB2A, ATXN7L3, BIN3, BTN3A2, C8orf58, CCAR2, CELF1, CTBP2, CTSF, CUL4A, CUL9, DCBLD1, DNPH1, DOCK2, EHBP1, FADS1, FAM180B, FEN1, FES, FNBP4, FOXP1, FURIN, GAS2L1, GLT8D1, GLYCTK, GNL3, GOLGA6L4, GRINA, H1-5, H2BC15, H3C10, H3C12, H4C8, HDAC5, HDAC7, IRAG1, ITIH1, ITIH3, ITIH4, KPNA4, LIAS, MDM4, MED24, MSRA, MUSTN1, MYRF, NEK4, NF1, NFIX, NKAPL, NMB, NT5DC2, NUDT22, OMG, PARP10, PBRM1, PDLIM2, PGBD1, PLCXD2, PLEC, PPM1M, PPP1R14B, PRKCA, PSMC3, PTK7, RASL10A, RNASEH2B, RPS6KA2, SEC11A, SEMA3G, SFMBT1, SLC48A1, SMC4, SPATC1, SPCS1, SRF, SSBP2, STAB1, SUGCT, TET2, THRA, TLR9, TMEM258, TRPT1, TTBK1, UQCC5, WDR73, WDR82, YIF1A, ZBTB20, ZKSCAN3, ZKSCAN4, ZKSCAN8, ZNF165, ZNF592, ZSCAN12, ZSCAN2, ZSCAN26, ZSCAN31, ZSCAN9
Column: Table1.xlsx-Supplementary_Table_17-Supplementary_Table_17_Significant_shared_gene-tissue_pairs_between_BD_and_HEM_identified_by_TWAS

Genes (122): ACVR2A, AGBL2, ALAS1, ALKBH5, ANKK1, AP1B1, ARB2A, ARF5, ARHGAP27, ATPAF2, BCL7C, BIN3, C1QTNF4, C8orf58, CAMTA1, CELF1, CELF4, CLN6, CLP1, CRB1, CRIM1, CSF3, CTF1, CTNND1, CUL9, DCBLD1, DNPH1, DRD2, DRG2, EGFR, EHBP1, ELN, EVI2B, EWSR1, FAM120A, FAM180B, FBXL13, FBXL19, FLII, FNBP4, FOXP2, FSCN3, GCC1, GLT8D1, GNL3, GSDMA, H1-5, H2AC11, H2AC6, H2BC15, H3C10, H3C12, HSD3B7, ISL1, ITIH1, ITIH3, ITIH4, KBTBD4, KIAA0825, LLGL1, MBD5, MDM4, MED19, MED24, MSRA, MTCH2, MUSTN1, MVK, MYBPC3, MYO15A, MYO1H, NDUFS3, NEK4, NF1, NNT, NT5DC2, NUP160, OBSL1, ORAI3, ORC4, PBRM1, PPM1M, PRSS53, PSMC3, PSMD3, PTPMT1, RAB11FIP4, RAI1, RAPSN, RASL10A, SERPING1, SETD1A, SFMBT1, SHOX2, SLC26A5, SLC39A13, SMAD3, SND1, SPCS1, STAB1, STX1B, STX4, THADA, THRA, TLR9, TMEM106B, TOM1L2, UQCC5, VKORC1, WDR82, YIPF4, ZDHHC5, ZFP36L2, ZKSCAN4, ZKSCAN8, ZNF165, ZNF646, ZNF668, ZSCAN16, ZSCAN26, ZSCAN31, ZSCAN9
Column: Table1.xlsx-Supplementary_Table_18-Supplementary_Table_18_Significant_shared_gene-tissue_pairs_between_neuroticism_and_HEM_identified_by_TWAS

Genes (217): ABT1, ADAMTSL3, AGBL2, AKT3, ALAS1, ALDOA, ALPK3, ANAPC7, ANKRD44, AP1B1, AP3B2, ARB2A, ARFGAP2, ARL3, ARMC10, ARPC3, ASB3, ATPAF2, BAK1, BCL2L12, BTN1A1, BTN3A2, C2orf69, CAPZA1, CELF1, CHAC2, CHMP1A, CHRNA5, CLCN3, CLP1, COQ10B, CTNND1, CUL3, CUL9, CUTA, DAXX, DBNDD1, DCBLD1, DCP1A, DDHD2, DGKZ, DLX1, DNPH1, DOC2A, DPEP1, DPP4, DRG2, EGFR, EIF5, ERBB4, ERLEC1, EWSR1, EXOC2, FAM180B, FANCA, FES, FNBP4, FOXP1, FURIN, GALNT10, GAS2L1, GDPD3, GID4, GLT8D1, GLYCTK, GNL3, GPN3, GPR75, H1-2, H1-5, H2AC6, H2BC15, H2BC5, H3C10, H3C12, H3C3, H4C11, H4C8, HFE, HIRIP3, HSPD1, HSPE1, IGSF9B, INO80E, IRF3, ISL1, ITIH1, ITIH3, ITIH4, KCTD13, KDM4A, LEMD2, LETM2, LRRC17, MARS2, MC1R, MDM4, MED22, MFSD6, MMP16, MOB4, MOV10, MSRA, MTCH2, MUC12, MUSTN1, MYO15A, NDUFS3, NEK4, NKAPL, NMB, NOSIP, NT5DC2, NUP160, OPCML, OR2H1, OR2H2, PBRM1, PCDHA5, PFDN6, PGBD1, PHF7, PLCL1, PLCXD2, PPDPF, PPM1M, PPP4C, PPTC7, PRKD1, PRR12, PRRG2, PSMA4, PSMC3, PSME4, PTK7, PTPMT1, PTPRF, RAI1, RAPSN, RASL10A, RBMS1, RELN, REV3L, RFTN2, RHOC, RPRD2, RRAS, SCAF1, SCAND3, SCRIB, SEC11A, SEMA3G, SF3B1, SFMBT1, SLC16A10, SLC2A6, SLC39A13, SLCO4C1, SMAD3, SNAP91, SND1, SNX8, SOX5, SPATA2L, SPATA33, SPCS1, SPI1, SPIRE2, SREBF1, SRF, STAB1, STAT6, TAOK2, TAPBP, TBC1D5, TBX6, TCTN1, TET2, TKT, TLCD3B, TLR9, TMEM219, TMX2, TOM1L2, TRAM1, TRAPPC3, TRIM56, TRIM8, TRPV4, TTBK1, TYW5, UQCC5, VPS29, VPS45, VPS9D1, WDR73, WDR82, YPEL3, ZBTB22, ZDHHC5, ZFYVE21, ZKSCAN3, ZKSCAN4, ZKSCAN8, ZNF165, ZNF276, ZNF281, ZNF592, ZNF664, ZNF804A, ZSCAN12, ZSCAN16, ZSCAN2, ZSCAN23, ZSCAN26, ZSCAN31, ZSCAN9
Column: Table1.xlsx-Supplementary_Table_19-Supplementary_Table_19_Significant_shared_gene-tissue_pairs_between_SCZ_and_HEM_identified_by_TWAS

Genes (33): ABO, ARL3, ASPN, BTN3A3, CLMP, CTSF, DPEP1, EGFR, ERLEC1, ESAM, FLII, GREM1, IRAG1, IRF3, ITIH1, ITIH3, ITIH4, JAM3, LYVE1, MAPK3, MATN4, NCAM1, NCAN, NEGR1, NPTXR, OBP2B, PLA2R1, PRKCA, PTK7, SERPING1, SLPI, THBS2, XPNPEP1
Column: Table1.xlsx-Supplementary_Table_20-Supplementary_Table_20_Significant_plasma_proteins_between_psychiatric_disorders_and_HEM_identified_by_PWAS

Paper: PMC11586368
